Gene lists read by software from the paper's tables and supplementary files (Rummagene). Names were converted to human gene symbols, whatever the organism studied; row order is not kept.

Genes (7): BRAF, CYP4Z1, HMGA1, INTS6, POU5F1, PTEN, TUSC2
Column: fmed-02-00068.nxml--Parental_gene

Paper: PMC4585173
